Paper: PMC11383369
Source: Rummagene, which extracts columns of genes from supplementary tables. Genes are given as human symbols even where the study used another organism, and not in the table's order.

Column: jciinsight-9-177997-s047.xlsx-Figure_3-Figure_3B
Genes (10): ALPL ATF4 BGLAP COL1A1 PLOD2 PLOD3 RUNX2 SPP1 STAB2 TNFRSF11B

Column: jciinsight-9-177997-s047.xlsx-Figure_3-Figure_3C
Genes (8): ALPL ATF4 BGLAP COL1A1 RUNX2 SP7 SPP1 TNFRSF11B

Column: jciinsight-9-177997-s047.xlsx-Figure_S2-Figure_S2
Genes (9): ALPL ATF4 BGLAP COL1A1 CREB1 PLOD2 RUNX2 SPP1 TNFRSF11B
